Paper: PMC12797700
Gene lists read by software from the paper's tables and supplementary files (Rummagene). Names were converted to human gene symbols, whatever the organism studied; row order is not kept.

Column: 12964_2025_2553_MOESM2_ESM.docx-1-Age_1; 12964_2025_2553_MOESM2_ESM.docx-1-Neurological_level_of_injury
Genes (7): CD6, CD1A, C4A, C7, CD2, C3, CYRIB
